Gene lists read by software from the paper's tables and supplementary files (Rummagene). Names were converted to human gene symbols, whatever the organism studied; row order is not kept.

Genes (7): CTLA4, DDX60, EGFR, FOXP1, SOX10, SOX2, TLR7
Column: main.nxml-Table_1-Gene_name

Genes (9): LRP6, PLCB1, PLCB2, SOX10, SOX2, WNT11, WNT3A, WNT4, WNT9B
Column: mmc4.docx-0-Gene

Paper: PMC11946761
